Paper: PMC6176514
Source: Rummagene, which extracts columns of genes from supplementary tables. Genes are given as human symbols even where the study used another organism, and not in the table's order.

Column: 13059_2018_1531_MOESM5_ESM.xlsx-RT-qPCR_Primers-Gene
Caption: interaction of two convergently bound CTCFs separated by a large number of base pairs (**5**)  Table S4. Sequences of guide RNAs and primers. (XLSX 15 kb)
Genes (10): KRT80, KRT8, CREB3L4, KRT79, KRT4, KCNN3, ASH1L, UBE2Q1, KRT78, ADAR
